Paper: PMC10276015 (part 2 of 2)
Source: Rummagene, which extracts columns of genes from supplementary tables. Genes are given as human symbols even where the study used another organism, and not in the table's order.

Column: 41467_2023_38958_MOESM28_ESM.xlsx-GSEA_gene_sets-Unnamed_2; 41467_2023_38958_MOESM21_ESM.xlsx-GSEA_gene_sets-Unnamed_2
Caption: biological processes most likely to regulate renal hypertrophy in proximal tubules (see Supplementary Data **25**)  Supplementary Data 25
Genes (200): ABCF2, ACACA, ACLY, ACSL3, ACTR2, ACTR3, ADD3, ADIPOR2, AK4, ALDOA, ARPC5L, ASNS, ATP2A2, ATP5MC1, ATP6V1D, AURKA, BCAT1, BHLHE40, BTG2, BUB1, CACYBP, CALR, CANX, CCNF, CCNG1, CCT6A, CD9, CDC25A, CDKN1A, CFP, COPS5, CORO1A, CTH, CTSC, CXCR4, CYB5B, CYP51A1, DAPP1, DDIT3, DDIT4, DDX39A, DHCR24, DHCR7, DHFR, EBP, EDEM1, EEF1E1, EGLN3, EIF2S2, ELOVL5, ELOVL6, ENO1, EPRS1, ERO1A, ETF1, FADS1, FADS2, FDXR, FGL2, FKBP2, G6PD, GAPDH, GBE1, GCLC, GGA2, GLA, GLRX, GMPS, GOT1, GPI, GSK3B, GSR, GTF2H1, HK2, HMBS, HMGCR, HMGCS1, HPRT1, HSP90B1, HSPA4, HSPA5, HSPA9, HSPD1, HSPE1, IDH1, IDI1, IFI30, IFRD1, IGFBP5, IMMT, INSIG1, ITGB2, LDHA, LDLR, LGMN, LTA4H, M6PR, MAP2K3, MCM2, MCM4, ME1, MLLT11, MTHFD2, MTHFD2L, NAMPT, NFIL3, NFKBIB, NFYC, NHERF1, NIBAN1, NMT1, NUFIP1, NUP205, NUPR1, P4HA1, PDAP1, PDK1, PFKL, PGK1, PGM1, PHGDH, PIK3R3, PITPNB, PLK1, PLOD2, PNO1, PNP, POLR3G, PPA1, PPIA, PPP1R15A, PRDX1, PSAT1, PSMA3, PSMA4, PSMB5, PSMC2, PSMC4, PSMC6, PSMD12, PSMD13, PSMD14, PSME3, PSMG1, PSPH, QDPR, RAB1A, RDH11, RIT1, RPA1, RPN1, RRM2, RRP9, SC5D, SCD, SDF2L1, SEC11A, SERP1, SERPINH1, SHMT2, SKAP2, SLA, SLC1A4, SLC1A5, SLC2A1, SLC2A3, SLC37A4, SLC6A6, SLC7A11, SLC7A5, SORD, SQLE, SQSTM1, SRD5A1, SSR1, STARD4, STC1, STIP1, SYTL2, TBK1, TCEA1, TES, TFRC, TM7SF2, TMEM97, TOMM40, TPI1, TRIB3, TUBA4A, TUBG1, TXNRD1, UBE2D3, UCHL5, UFM1, UNG, USO1, VLDLR, WARS1, XBP1, YKT6

Column: 41467_2023_38958_MOESM28_ESM.xlsx-GSEA_gene_sets-Unnamed_3; 41467_2023_38958_MOESM21_ESM.xlsx-GSEA_gene_sets-Unnamed_3
Caption: biological processes most likely to regulate renal hypertrophy in proximal tubules (see Supplementary Data **25**)  Supplementary Data 25
Genes (157): AADAT, ACAA1, ACAA2, ACADL, ACADM, ACADS, ACADVL, ACAT2, ACO2, ACOT2, ACOT8, ACOX1, ACSL1, ACSL4, ACSL5, ACSM3, ACSS1, ADH1C, ADH7, ADIPOR2, ADSL, ALAD, ALDH1A1, ALDH3A1, ALDH3A2, ALDH9A1, ALDOA, AOC3, APEX1, AQP7, AUH, BCKDHB, BLVRA, BMPR1B, BPHL, CA2, CA4, CA6, CBR1, CBR3, CD1D, CD36, CEL, CIDEA, CPOX, CPT1A, CPT2, CRAT, CRYZ, CYP1A1, CYP4A11, CYP4A22, D2HGDH, DECR1, DHCR24, DLD, DLST, ECH1, ECHS1, ECI1, ECI2, EHHADH, ELOVL5, ENO2, ENO3, EPHX1, ERP29, ETFDH, FABP1, FABP2, FASN, FH, FMO1, G0S2, GABARAPL1, GAD2, GAPDHS, GCDH, GLUL, GPD1, GPD2, GRHPR, GSTZ1, H2AZ1, HADH, HADHB, HAO2, HCCS, HIBCH, HMGCL, HMGCS1, HMGCS2, HPGD, HSD17B10, HSD17B11, HSD17B4, HSD17B7, HSDL2, HSP90AA1, HSPH1, IDH1, IDH3B, IDH3G, IDI1, IL4I1, INMT, KMT5A, LDHA, LGALS1, LTC4S, MAOA, MCEE, MDH1, MDH2, ME1, METAP1, MGLL, MIF, MIX23, MLYCD, NBN, NCAPH2, NSDHL, NTHL1, ODC1, OSTC, PCBD1, PDHA1, PDHB, PPARA, PRDX6, PSME1, PTPRG, PTS, RAP1GDS1, RDH11, RDH16, REEP6, RETSAT, S100A10, SDHA, SDHC, SDHD, SERINC1, SLC22A5, SMS, SUCLA2, SUCLG1, SUCLG2, TDO2, TP53INP2, UBE2L6, UGDH, UROD, UROS, VNN1, YWHAH

Column: 41467_2023_38958_MOESM28_ESM.xlsx-GSEA_gene_sets-Unnamed_4; 41467_2023_38958_MOESM21_ESM.xlsx-GSEA_gene_sets-Unnamed_4
Caption: biological processes most likely to regulate renal hypertrophy in proximal tubules (see Supplementary Data **25**)  Supplementary Data 25
Genes (200): ABCB7, ACAA1, ACAA2, ACADM, ACADSB, ACADVL, ACAT1, ACO2, AFG3L2, AIFM1, ALAS1, ALDH6A1, ATP1B1, ATP5F1A, ATP5F1B, ATP5F1C, ATP5F1D, ATP5F1E, ATP5MC1, ATP5MC2, ATP5MC3, ATP5ME, ATP5MF, ATP5MG, ATP5PB, ATP5PD, ATP5PF, ATP5PO, ATP6AP1, ATP6V0B, ATP6V0C, ATP6V0E1, ATP6V1C1, ATP6V1D, ATP6V1E1, ATP6V1F, ATP6V1G1, ATP6V1H, BAX, BCKDHA, BDH2, CASP7, COX10, COX11, COX15, COX17, COX4I1, COX5A, COX5B, COX6A1, COX6B1, COX6C, COX7A2, COX7A2L, COX7B, COX7C, COX8A, COXFA4, CPT1A, CS, CYB5A, CYB5R3, CYC1, CYCS, DECR1, DLAT, DLD, DLST, ECH1, ECHS1, ECI1, ETFA, ETFB, ETFDH, FDX1, FH, FXN, GLUD1, GOT2, GPI, GPX4, GRPEL1, HADHA, HADHB, HCCS, HSD17B10, HSPA9, HTRA2, IDH1, IDH2, IDH3A, IDH3B, IDH3G, IMMT, ISCA1, ISCU, LDHA, LDHB, LRPPRC, MAOB, MDH1, MDH2, MFN2, MGST3, MPC1, MRPL11, MRPL15, MRPL34, MRPL35, MRPS11, MRPS12, MRPS15, MRPS22, MRPS30, MTRF1, MTRR, MTX2, NDUFA1, NDUFA2, NDUFA3, NDUFA5, NDUFA6, NDUFA7, NDUFA8, NDUFA9, NDUFAB1, NDUFB1, NDUFB2, NDUFB3, NDUFB4, NDUFB5, NDUFB6, NDUFB7, NDUFB8, NDUFC1, NDUFC2, NDUFS1, NDUFS2, NDUFS3, NDUFS4, NDUFS6, NDUFS7, NDUFS8, NDUFV1, NDUFV2, NNT, NQO2, OAT, OGDH, OPA1, OXA1L, PDHA1, PDHB, PDHX, PDK4, PDP1, PHB2, PHYH, PMPCA, POLR2F, POR, PRDX3, RETSAT, RHOT1, RHOT2, SDHA, SDHB, SDHC, SDHD, SLC25A11, SLC25A12, SLC25A20, SLC25A3, SLC25A4, SLC25A5, SLC25A6, SUCLA2, SUCLG1, SUPV3L1, SURF1, TCIRG1, TIMM10, TIMM13, TIMM17A, TIMM50, TIMM8B, TIMM9, TOMM22, TOMM70, UQCR10, UQCR11, UQCRB, UQCRC1, UQCRC2, UQCRFS1, UQCRH, UQCRQ, VDAC1, VDAC2, VDAC3

Column: 41467_2023_38958_MOESM28_ESM.xlsx-GSEA_gene_sets-Unnamed_5; 41467_2023_38958_MOESM21_ESM.xlsx-GSEA_gene_sets-Unnamed_5
Caption: biological processes most likely to regulate renal hypertrophy in proximal tubules (see Supplementary Data **25**)  Supplementary Data 25
Genes (200): ABCB6, ADORA2B, AGL, AGRN, AK3, AK4, AKR1A1, ALDH7A1, ALDH9A1, ALDOA, ALDOB, ALG1, ANG, ANGPTL4, ANKZF1, ARPP19, ARTN, AURKA, B3GALT6, B3GAT1, B3GAT3, B3GNT3, B4GALT1, B4GALT2, B4GALT4, B4GALT7, BIK, BPNT1, CACNA1H, CAPN5, CASP6, CD44, CDK1, CENPA, CHPF, CHPF2, CHST1, CHST12, CHST2, CHST4, CHST6, CITED2, CLDN3, CLDN9, CLN6, COG2, COL5A1, COPB2, CTH, CXCR4, CYB5A, DCN, DDIT4, DEPDC1, DLD, DPYSL4, DSC2, ECD, EFNA3, EGFR, EGLN3, ELF3, ENO1, ENO2, ERO1A, EXT1, EXT2, FAM162A, FBP2, FKBP4, FUT8, G6PD, GAL3ST1, GALE, GALK1, GALK2, GAPDHS, GCLC, GFPT1, GFUS, GLCE, GLRX, GMPPA, GMPPB, GNE, GNPDA1, GOT1, GOT2, GPC1, GPC3, GPC4, GPR87, GUSB, GYS1, GYS2, HAX1, HDLBP, HK2, HMMR, HOMER1, HS2ST1, HS6ST2, HSPA5, IDH1, IDUA, IER3, IGFBP3, IL13RA1, IRS2, ISG20, KDELR3, KIF20A, KIF2A, LCT, LDHA, LDHC, LHPP, LHX9, MDH1, MDH2, ME1, ME2, MED24, MERTK, MET, MIF, MIOX, MPI, MXI1, NANP, NASP, NDST3, NDUFV3, NOL3, NSDHL, NT5E, P4HA1, P4HA2, PAM, PAXIP1, PC, PDK3, PFKFB1, PFKP, PGAM1, PGAM2, PGK1, PGLS, PGM2, PHKA2, PKM, PKP2, PLOD1, PLOD2, PMM2, POLR3K, PPFIA4, PPIA, PPP2CB, PRPS1, PSMC4, PYGB, PYGL, QSOX1, RARS1, RBCK1, RPE, RRAGD, SAP30, SDC1, SDC2, SDC3, SDHC, SLC16A3, SLC25A10, SLC25A13, SLC35A3, SLC37A4, SOD1, SOX9, SPAG4, SRD5A3, STC1, STC2, STMN1, TALDO1, TFF3, TGFA, TGFBI, TKTL1, TPBG, TPI1, TPST1, TXN, UGP2, VCAN, VEGFA, VLDLR, XYLT2, ZNF292

Column: 41467_2023_38958_MOESM28_ESM.xlsx-GSEA_gene_sets-Unnamed_6; 41467_2023_38958_MOESM21_ESM.xlsx-GSEA_gene_sets-Unnamed_6
Caption: biological processes most likely to regulate renal hypertrophy in proximal tubules (see Supplementary Data **25**)  Supplementary Data 25
Genes (200): AK2, ANP32E, ASF1A, ASF1B, ATAD2, AURKA, AURKB, BARD1, BIRC5, BRCA1, BRCA2, BRMS1L, BUB1B, CBX5, CCNB2, CCNE1, CCP110, CDC20, CDC25A, CDC25B, CDCA3, CDCA8, CDK1, CDK4, CDKN1A, CDKN1B, CDKN2A, CDKN2C, CDKN3, CENPE, CENPM, CHEK1, CHEK2, CIT, CKS1B, CKS2, CNOT9, CSE1L, CTCF, CTPS1, DCK, DCLRE1B, DCTPP1, DDX39A, DEK, DEPDC1, DIAPH3, DLGAP5, DNMT1, DONSON, DSCC1, DUT, E2F8, EED, EIF2S1, ESPL1, EXOSC8, EZH2, FASTKD4, GINS1, GINS3, GINS4, GSPT1, H2AX, H2AZ1, HELLS, HMGA1, HMGB2, HMGB3, HMMR, HNRNPD, HUS1, ILF3, ING3, IPO7, JPT1, KIF18B, KIF22, KIF2C, KIF4A, KPNA2, LBR, LIG1, LMNB1, LUC7L3, LYAR, MAD2L1, MCM2, MCM3, MCM4, MCM5, MCM6, MCM7, MELK, MKI67, MLH1, MMS22L, MRE11, MSH2, MTHFD2, MXD3, MYBL2, MYC, NAA38, NAP1L1, NASP, NBN, NCAPD2, NME1, NOLC1, NOP56, NUDT21, NUP107, NUP153, NUP205, ORC2, ORC6, PA2G4, PAICS, PAN2, PCNA, PDS5B, PHF5A, PLK1, PLK4, PMS2, PNN, POLA2, POLD1, POLD2, POLD3, POLE, POLE4, POP7, PPM1D, PPP1R8, PRDX4, PRIM2, PRKDC, PRPS1, PSIP1, PSMC3IP, PTTG1, RACGAP1, RAD1, RAD21, RAD50, RAD51AP1, RAD51C, RAN, RANBP1, RBBP7, RFC1, RFC2, RFC3, RNASEH2A, RPA1, RPA2, RPA3, RRM2, SHMT1, SLBP, SMC1A, SMC3, SMC4, SMC6, SNRPB, SPAG5, SPC24, SPC25, SRSF1, SRSF2, SSRP1, STAG1, STMN1, SUV39H1, SYNCRIP, TACC3, TCF19, TFRC, TIMELESS, TIPIN, TK1, TMPO, TOP2A, TP53, TRA2B, TRIP13, TUBB, TUBG1, UBE2S, UBE2T, UBR7, UNG, USP1, WDR90, WEE1, XPO1, XRCC6, ZW10

Column: 41467_2023_38958_MOESM28_ESM.xlsx-GSEA_gene_sets-Unnamed_7; 41467_2023_38958_MOESM21_ESM.xlsx-GSEA_gene_sets-Unnamed_7
Caption: biological processes most likely to regulate renal hypertrophy in proximal tubules (see Supplementary Data **25**)  Supplementary Data 25
Genes (74): ABCA2, ACAT2, ACSS2, ACTG1, ADH4, ALCAM, ALDOC, ANTXR2, ANXA13, ANXA5, ATF3, ATF5, ATXN2, AVPR1A, CBS, CD9, CHKA, CLU, CPEB2, CTNNB1, CXCL16, CYP51A1, DHCR7, EBP, ECH1, ERRFI1, ETHE1, FABP5, FADS2, FASN, FBXO6, FDFT1, FDPS, GLDC, GNAI1, GPX8, GSTM2, GUSB, HMGCR, HMGCS1, HSD17B7, IDI1, JAG1, LDLR, LGALS3, LGMN, LPL, LSS, MAL2, MVD, MVK, NFIL3, NIBAN1, NSDHL, PCYT2, PDK3, PLAUR, PLSCR1, PMVK, PNRC1, PPARG, S100A11, SC5D, SCD, SEMA3B, SQLE, SREBF2, STARD4, STX5, TM7SF2, TMEM97, TNFRSF12A, TP53INP1, TRIB3

Column: 41467_2023_38958_MOESM28_ESM.xlsx-GSEA_gene_sets-Unnamed_8; 41467_2023_38958_MOESM21_ESM.xlsx-GSEA_gene_sets-Unnamed_8
Caption: biological processes most likely to regulate renal hypertrophy in proximal tubules (see Supplementary Data **25**)  Supplementary Data 25
Genes (200): ABCA1, ABI1, ACVR1B, ACVR2A, ADGRE1, ADM, ADORA2B, ADRM1, AHR, APLNR, AQP9, ATP2A2, ATP2B1, ATP2C1, AXL, BDKRB1, BEST1, BST2, BTG2, C3AR1, C5AR1, CALCRL, CCL17, CCL2, CCL20, CCL22, CCL24, CCL5, CCL7, CCR7, CCRL2, CD14, CD40, CD48, CD55, CD69, CD70, CD82, CDKN1A, CHST2, CLEC5A, CMKLR1, CSF1, CSF3, CSF3R, CX3CL1, CXCL10, CXCL11, CXCL6, CXCL8, CXCL9, CXCR6, CYBB, DCBLD2, EBI3, EDN1, EIF2AK2, EMP3, EREG, F3, FFAR2, FPR1, FZD5, GABBR1, GCH1, GNA15, GNAI3, GP1BA, GPC3, GPR132, GPR183, HAS2, HBEGF, HIF1A, HPN, HRH1, ICAM1, ICAM4, ICOSLG, IFITM1, IFNAR1, IFNGR2, IL10, IL10RA, IL12B, IL15, IL15RA, IL18, IL18R1, IL18RAP, IL1A, IL1B, IL1R1, IL2RB, IL4R, IL6, IL7R, INHBA, IRAK2, IRF1, IRF7, ITGA5, ITGB3, ITGB8, KCNA3, KCNJ2, KCNMB2, KIF1B, KLF6, LAMP3, LCK, LCP2, LDLR, LIF, LPAR1, LTA, LY6E, LYN, MARCO, MEFV, MEP1A, MET, MMP14, MSR1, MXD1, MYC, NAMPT, NDP, NFKB1, NFKBIA, NLRP3, NMI, NMUR1, NOD2, NPFFR2, OLR1, OPRK1, OSM, OSMR, P2RX4, P2RX7, P2RY2, PCDH7, PDE4B, PDPN, PIK3R5, PLAUR, PROK2, PSEN1, PTAFR, PTGER2, PTGER4, PTGIR, PTPRE, PVR, RAF1, RASGRP1, RELA, RGS1, RGS16, RHOG, RIPK2, RNF144B, ROS1, RTP4, SCARF1, SCN1B, SELE, SELENOS, SELL, SEMA4D, SERPINE1, SGMS2, SLAMF1, SLC11A2, SLC1A2, SLC28A2, SLC31A1, SLC31A2, SLC4A4, SLC7A1, SLC7A2, SPHK1, SRI, STAB1, TACR1, TACR3, TAPBP, TIMP1, TLR1, TLR2, TLR3, TNFAIP6, TNFRSF1B, TNFRSF9, TNFSF10, TNFSF15, TNFSF9, TPBG, VIP

Column: 41467_2023_38958_MOESM28_ESM.xlsx-GSEA_gene_sets-Unnamed_9; 41467_2023_38958_MOESM21_ESM.xlsx-GSEA_gene_sets-Unnamed_9
Caption: biological processes most likely to regulate renal hypertrophy in proximal tubules (see Supplementary Data **25**)  Supplementary Data 25
Genes (105): ACACA, ACTR2, ACTR3, ADCY2, AKT1, AKT1S1, AP2M1, ARF1, ARHGDIA, ARPC3, ATF1, CAB39, CAB39L, CALR, CAMK4, CDK1, CDK2, CDK4, CDKN1A, CDKN1B, CFL1, CLTC, CSNK2B, CXCR4, DAPP1, DDIT3, DUSP3, E2F1, ECSIT, EGFR, EIF4E, FASLG, FGF17, FGF22, FGF6, GNA14, GNGT1, GRB2, GRK2, GSK3B, HRAS, HSP90B1, IL2RG, IL4, IRAK4, ITPR2, LCK, MAP2K3, MAP2K6, MAP3K7, MAPK1, MAPK10, MAPK8, MAPK9, MAPKAP1, MKNK1, MKNK2, MYD88, NCK1, NFKBIB, NGF, NOD1, PAK4, PDK1, PFN1, PIK3R3, PIKFYVE, PIN1, PITX2, PLA2G12A, PLCB1, PLCG1, PPP1CA, PPP2R1B, PRKAA2, PRKAG1, PRKAR2A, PRKCB, PTEN, PTPN11, RAC1, RAF1, RALB, RIPK1, RIT1, RPS6KA1, RPS6KA3, RPTOR, SFN, SLA, SLC2A1, SMAD2, SQSTM1, STAT2, TBK1, THEM4, TIAM1, TNFRSF1A, TRAF2, TRIB3, TSC2, UBE2D3, UBE2N, VAV3, YWHAB

Column: 41467_2023_38958_MOESM13_ESM.xlsx-24h_rnaseq_IPA-2000-2022_QIAGEN_All_rights_reserved
Caption: 0.01, ***p < 0.001. Fisher’s exact test (specific p values provided in Supplementary Data **10**)  Supplementary Data 10
Genes (317): ACKR2, ADORA2A, AGO2, AGTR1, AHR, ANGPT2, ARNT, ASXL1, ATF4, ATF6, ATF6B, ATM, BACH1, BCL3, BDNF, BHLHE40, BMP2, BMP6, BRCA1, BTG1, BTG2, CAB39L, CASR, CBX3, CCND1, CCNK, CDK1, CDK19, CDK9, CDKN1A, CEBPA, CEBPB, CERS2, CERS4, CHEK2, CIAO1, CITED2, CLOCK, CLUH, COPS5, CREB3, CREB3L2, CREBZF, CTNNB1, CX3CR1, CXCR1, DDIT3, DGKE, DMTF1, DUSP4, E2F1, E2F4, E2F5, E4F1, EBF1, ECD, EGFR, EIF2AK3, EIF2AK4, EIF2B1, EIF3A, EIF3M, EIF4E, ELL2, EPAS1, EPHB1, EPHB4, EPM2A, ERBB2, ERBB3, ERBB4, ERN1, ERN2, ESR1, ESR2, ESRRA, ESRRG, ETV5, FGF10, FGF21, FGF23, FGFR1, FLT1, FOS, FOXA2, FOXK1, FOXO1, FOXO3, FOXO4, FSHR, FUS, GCK, GDF15, GDF9, GH1, GLI1, GPBAR1, GRN, GRP, GTF2H1, H2AX, HCFC1, HDAC1, HEXIM1, HEY1, HIC1, HIF1A, HK2, HMGA1, HMGN1, HNF1A, HNF1B, HNF4A, HOXA10, HOXA9, HSF1, HSF2, HSP90AA1, HTT, HUWE1, IARS1, IGF2, IKBKE, ILF3, ING1, INSR, IPMK, IPPK, IRAK1, IREB2, IRF2BP1, JAG2, JAK3, KDM5A, KDM5B, KITLG, KLF10, KLF15, KLF3, KMT2D, LARP1, LCK, LEP, LHX1, LPIN1, MAFG, MAP2K5, MAP3K12, MAP3K14, MAP3K8, MAP4K4, MAPK3, MAPK6, MAPK7, MAPKAPK3, MASTL, MAX, MAZ, MDM4, MED30, MELK, MLX, MLXIPL, MMS19, MNT, MST1R, MTM1, MTOR, MXD1, MYC, MYCBP, MYCL, MYCN, MYOD1, MYOG, MYRF, NANOG, NCK1, NCOA1, NDRG1, NEK10, NEK2, NFE2L1, NFE2L2, NFKB1, NFKBIA, NFYB, NGF, NKX3-1, NME1, NR1H2, NR1I2, NR1I3, NR2C2, NR2E1, NR3C1, NR4A1, NR4A3, NRF1, NRG1, NRG2, NRIP1, NUPR1, OBSCN, ONECUT1, OTX2, PAX3, PBX3, PCK1, PDK1, PDX1, PFDN5, PGR, PHF12, PIAS4, PIP5K1A, PITX2, PKM, PLK3, PML, PPARA, PPARD, PPARG, PPARGC1A, PPARGC1B, PPIG, PPP1R1B, PPP2CA, PPP2R1A, PPP5C, PRDM4, PRKAA1, PRKAA2, PRKAG3, PRKCG, PSMD10, PTEN, PTGER4, PTK2B, PTP4A1, PTP4A2, PTPRR, RAF1, RB1, RBPJ, ROR2, RPL22, RPS6KA4, RPS6KA5, RRP1B, RUNX3, RUVBL1, RXRA, SERTAD1, SERTAD2, SET, SGPP2, SIAH2, SIN3B, SMARCC1, SMYD1, SORT1, SOX4, SOX6, SP110, SP2, SPHK1, SPZ1, SREBF1, SREBF2, SRPK1, SRSF2, STAT4, STAT5B, STK11, STK17A, STK24, TAF6, TARDBP, TBX2, TCF4, TCF7L1, TCF7L2, TEAD3, TEAD4, TERF2, TFAM, TFAP4, TFEB, TGFB1, TGFB2, TGFBR2, TGIF2, THRAP3, THRB, TOB1, TP53, TP53RK, TP63, TP73, TRIB3, TSG101, TWIST2, USF1, USF2, VEGFA, VEGFB, VHL, WBP11, WBP2, WT1, XBP1, YAP1, YBX3, ZAP70, ZBTB33, ZBTB7B

Column: 41467_2023_38958_MOESM24_ESM.xlsx-IPA_upstream_72h_proteomics-2000-2022_QIAGEN_All_rights_reserved
Caption: AMPK (PRKAA 1, 2) may be activated (Fig. 8e-right) at 72 h (Supplementary Data **21**)  Supplementary Data 21
Genes (288): ADORA2A, AGT, AHR, AIRE, AK1, AKT3, ANGPT2, ANGPTL3, AR, ARNT, ARNT2, ASXL1, ATF4, ATF6, ATN1, BACH1, BDNF, BHLHE40, BMP10, CAB39L, CALR, CBFB, CBX3, CCN2, CCND1, CDK5, CDK6, CDKN1A, CEBPB, CERS4, CIAO1, CLK3, CLOCK, CLUH, CNBP, CNR1, COPS5, CREB3L2, CTCF, CTNNB1, CXCR1, E2F1, EBF1, EEF2K, EFNA3, EGFR, EHMT2, EIF2AK3, EIF2B5, EIF3A, EIF3M, EIF4E, ELL2, EPAS1, EPHB6, ERBB2, ERBB3, ERG, ERN1, ESR1, ESR2, ESRRA, ESRRG, ETV5, FGF19, FGF21, FGF4, FGFR1, FGFR4, FLT1, FMR1, FOS, FOSL1, FOXA2, FOXA3, FOXC2, FOXF1, FOXF2, FOXI1, FOXO1, FOXO3, FOXO4, FUS, FZD7, GATA1, GATA6, GCK, GH1, H2AX, HDAC5, HELZ2, HES1, HEXIM1, HIC1, HIF1A, HIPK2, HK2, HLX, HMGA1, HNF1A, HNF1B, HNF4A, HOXA10, HOXA9, HOXC8, HOXD10, HSF1, HSF2, HTT, IGBP1, IGF1, ILK, ING1, INSR, IPMK, IPPK, IREB2, JUND, KDM5A, KITLG, KLF1, KLF15, KLF3, KLF4, LARP1, LDB1, LEP, LHX1, LMO2, MAP2K5, MAP2K7, MAP3K12, MAP4K4, MAPK1, MAPK7, MASTL, MAX, MECP2, MED1, MED13, MED30, MKNK1, MLXIPL, MMS19, MNT, MRTFA, MRTFB, MSC, MTOR, MXD1, MYC, MYCBP, MYCL, MYCN, NCOA1, NDRG1, NFATC2, NFE2L1, NFE2L2, NFKBIA, NFYB, NKX2-3, NKX3-1, NME1, NME3, NOSTRIN, NOTCH1, NR1H4, NR1I2, NR1I3, NR3C1, NR3C2, NR4A1, NR4A2, NRF1, NRG1, NRIP1, NUPR1, ONECUT1, ONECUT2, P2RY2, PAX3, PCK1, PDX1, PFDN5, PGR, PHF12, PIK3CG, PITX2, PKM, PML, POU5F1, PPARA, PPARD, PPARG, PPARGC1A, PPARGC1B, PPP1R1B, PPP3CA, PPP3R1, PRKAA1, PRKAA2, PRKAG3, PRKCG, PRKCI, PRKG1, PSMD10, PTEN, PTN, PTP4A1, PTP4A3, PTPRR, RAF1, RARB, RB1, RET, RFX1, RHO, ROCK1, ROCK2, RRP1B, RUVBL1, RXRA, SERTAD1, SERTAD2, SET, SF1, SGPP2, SIRT1, SIRT2, SKIL, SMAD4, SMARCA2, SMYD1, SNAI1, SOX17, SP1, SP110, SP2, SP3, SPDEF, SPHK1, SPHK2, SREBF1, SREBF2, SRF, SRSF2, STAT3, STAT4, STAT5B, STAT6, STK11, STK24, SUCNR1, SUPT16H, TARDBP, TCF20, TCF3, TCF4, TCF7L2, TFAM, TFE3, TFEB, TGFB1, TGFB1I1, TGFB2, TGFBR2, TGIF2, TOB1, TP53, TP53RK, TP63, TP73, TRIB1, TRIM24, TRPM7, TSC22D3, TTN, VDR, VEGFA, VEGFB, VHL, WBP2, WT1, XBP1, YAP1, ZBTB7B, ZNF148
